Gene lists read by software from the paper's tables and supplementary files (Rummagene). Names were converted to human gene symbols, whatever the organism studied; row order is not kept.

Genes (552): PF4, PRL, PLXNA3, THBS4, DSCAM, WDR81, ITGAV, XCL1, PHOX2A, SNRPF, RAMP3, SERPINA7, GHRL, CHRD, OLIG2, NDUFA1, PRKACB, PLA2G6, APOE, PLAA, CTHRC1, KPNA5, PDK4, PCSK2, CDK10, PRG3, ID2, VPS45, CLIC1, IL18R1, CCT8L2, HCRT, WIZ, ANP32E, FOXA1, APLNR, BCAT1, RAB5B, EDN2, EXOSC5, APAF1, WWTR1, SLC52A3, DEFA1B, SERPINA4, THBS1, XRCC2, CCL16, UCHL3, CHL1, FGF10, RPGRIP1L, PITPNM1, CNEP1R1, RAD51B, SNIP1, SUN2, MCAM, RASGRP4, COL4A3, ARHGAP9, GPT2, ELOVL6, ANKRD54, MYCN, LMTK2, NAF1, EGFR, TWF2, VCL, SIRT2, RAB34, ZNF282, TP63, RAMP1, CCL2, TAF9, ATP5F1A, XPO1, BMP4, ACTN4, ENG, MAPRE1, ATF3, CACNA1C, SORBS1, TNFRSF21, TOB1, LGI1, TAF7, RASGEF1B, BCL2L11, ERG, GPIHBP1, PPP3CB, KMT2E, THRAP3, PSMA4, WNT7A, KEL, ERLEC1, TOR1A, PGAM1, CTSZ, NDUFV2, EIF2AK4, MCCC2, RPS6KA3, PTK2B, DNAJA4, KPNA1, AR, CCAR2, SCARF1, PAK1, MRPL53, GZMM, CSPG5, SMC1A, RAB3GAP1, MRPL30, PRKCZ, SLC10A2, ALOX12B, NSG1, PLEKHF2, TLR8, GIPR, NT5M, TYMS, SP3, BRSK1, VAMP8, SKI, GPR42, PGLYRP3, IFT54, ASF1B, BCL6, GNAS, FAF1, RASGEF1A, SATB2, ACTN1, OR2K2, LAMA3, ZNF141, OR8H1, ATAT1, FER, CRB3, CLN3, NEK6, CTSH, PAX8, GATA6, EBF4, C1QBP, RBM22, TMEM79, SYT5, OR4C45, HMOX1, CHP2, ADNP, H2AJ, ALOX15, OR2L2, ADRA2B, PPP2R3C, RPL28, SRGN, CBS, SMURF2, FOXA2, SFTPC, NKX3-1, CCL23, SERPINB2, SERPINE2, CYLD, EPHB2, KCNK3, INTS7, POFUT3, PPP2R2A, HTR1F, TGFB2, NLRP6, PLEK, TEX261, MTA2, MRPL40, RNF125, CCKAR, OTX2, GATAD2A, SDC1, CLCN2, C3, SULF1, DECR1, CPEB1, FGFR1, FZD6, F2R, CYB5R1, MARK3, CARMIL2, UNC13A, TTLL6, SCIN, PTPN23, ATP1A2, GP5, NEK11, CTR9, ATL3, GLRA1, ARHGEF9, PIBF1, ABCA7, GAL3ST2, PCSK1N, RORA, RASGRP3, TMEM132B, RBP4, CFAP221, FZD5, CCL1, CYP3A4, NKX6-1, CAMK2D, ELAPOR1, RFTN2, GRB2, SMAD4, NSL1, CASP9, IL23A, C1orf210, INTS6, PSMB8, HCK, DCXR, IGL, NAT8, MYADM, POLR3C, ANXA1, PDE2A, FBXO2, PHF14, INS, IL33R, CFAP20, SLC4A2, WNT3, ST8SIA4, CYP4F2, FMR1, CHRNB2, SPPL2A, PAEP, RNASEL, TNFRSF1B, FXYD7, DAG1, PENK, CPSF4, CRIPTO, ADD2, GNAT2, PEX14, SLC14A1, DLGAP3, ELMOD3, ATP6V0A2, RC3H1, KLF5, KIR3DL1, EEF1A1, NDUFA2, LTC4S, HTT, CMTM8, ACER3, CD34, ATP6V1D, EPO, UGDH, MIB1, SCGN, RICTOR, RARA, EPHA5, SUMO3, PRPF18, LTF, SNX6, EEF2K, CCN2, NTS, TENM1, RPL7L1, ABCA8, DST, LEPROT, KIF26B, FKBP1B, FGA, CNKSR3, DENR, FLCN, ITPR3, OR52N1, CIRSR, KALRN, TAS2R43, KIFAP3, SPAG6, ECEL1, PDCD7, CD1D, PKDREJ, RPL12, CRADD, AMTN, CREB3, CAV1, HRAS, STYX, EXOC1, RNASEH1, KCNC3, ATP6AP1, MAPDA, PPP2R2C, SDC4, RNF139, NCOA6, CCL11, H4C11, MYD88, ETS2, SFRP2, OR8K3, AVP, CSF3, BTRC, PET100, PPARD, CTSG, MEOX1, NANOS3, KDM5B, ATP1B3, AGFG1, NME8, UQCRC1, FLOT1, OR8U1, AIF1, USP19, TTPA, ARV1, PDCD6, MEN1, SLC25A5, NR0B1, RFXAP, ISL1, PPP2R5E, NT5C1A, C2CD3, HERC2, AP2B1, SLC6A12, TNNT3, PAWR, SYTL2, SOX2, SRSF7, RGCC, SRC, H3C8, STX1A, ISY1, CD36, SETMAR, NRG1, HEXA, FMOD, DOCK7, H2AB2, ADGRL1, STOX1, CYBB, CDC73, BAG4, TAB3, TK2, ABCG8, SLC8A2, MAGI2, SNX18, ITM2B, GPR55, FBXL6, RGPD4, SPOCK2, PAFAH1B1, CYP3A5, NPHS1, HSPA9, GNE, CDC42EP1, ATM, NEUROG3, DTX3L, KLK8, TSPAN32, PZP, OXT, PIK3R1, TESK1, CDKN2A, ADAM17, GNG4, S100B, EP300, CBFA2T3, MYH10, LAMP1, AFDN, CACNA2D3, UST, KCNK6, RUBCN, ARNT2, PPP2R5D, RTN4RL2, BDH1, IGF1, GSTP1, PABPC1, PSMA5, KCNS1, DEFB4A, GLRX3, KCNK18, SCAP, CLDN6, HELB, RBBP7, ALK, SMAD1, PPM1D, ABL1, BMP6, KLHL10, AURKC, ADCYAP1R1, HEY1, CCL14, CPOX, UTS2, FN1, HDAC6, TAF4B, ACP2, SLK, SCNN1A, KCNMB1, TRIB1, RPN2, PSMC5, ONECUT1, SIGIRR, CDK2, TFAP2B, NFE2L2, HDAC3, SPRY1, MAPK8IP3, MYH9, MCTP2, AXL, NLK, CLDN18, SMAD6, ADAMTS13, RARB, EOMES, RAPSN, CD93, PSMC4, CYP2A7, CPNE6, ATP5MK, ASCL4, WNT4, KISS1, HIF1A, SHMT1, PIEZO1, CD1B, CCL19, RBCK1, KIF14, PPFIA1, DALRD3, CXCL13, NDUFS3, ATP2B2, MAP7D3, SFRP5, VPS37C, IL12A, CYTH1, GNAL, ALDH1B1, ATP7A, QRFP, DSCC1, DTNBP1, TRPM2, DHFR2, ARHGAP35, SGK1, ICAM2, CABLES1, ROM1, SULT1A2, PRSS16, MAP3K8, UBA52, RRAS2, AGO2, SLC11A1, SYK, AK3, ESPL1, ATP6V1G3, PTK2, GET4, CTBP1, PHLDB2, PRDM4, PRKACA, RPL37
Column: pone.0200003.s006.txt--Unnamed_297

Genes (548): FEZ1, WFS1, BAK1, COL7A1, MMP9, NEFL, RAPGEF1, VAPA, B2M, MED12, KDM6A, MKNK2, USP49, PDE7B, RAB27A, ADCY10, ESM1, CDC6, ACAD11, PLCB4, FGF1, DROSHA, F2, AKT1, LAMA2, RPH3AL, HS3ST2, PRKAR1A, SOX4, GATA1, NDUFAF1, XRCC2, TAF5L, F7, LUM, SLC29A1, WDFY3, GNA15, POU1F1, ADCYAP1, GTF2F2, TGFB1, CACNA1G, ALKBH2, SLC9C1, SRPK2, SLC25A1, RRAGA, OR2G2, CCL3, CELSR2, SMAD3, CD59, LCE1E, INPPL1, AP1S2, KIT, RPS6, PSMA7, CALR, GFER, DMC1, TP53, AKAP13, GPR27, PILRB, NDUFV2, HSPB1, PSEN1, BCO1, LAMTOR5, ZNF382, PRDM9, KRT8, INPP4A, SLC27A4, VCL, HELT, PCM1, WASF1, AQP4, ANXA5, EPHA7, SYT15, SMN2, RAPSN, ZFPM2, DAB1, SLC17A8, MYL9, CHRAC1, YWHAB, AP2A2, CDC27, DUSP4, SLC25A15, CENPW, FSCN1, PITPNB, KCTD2, OSBPL11, UBE2L6, AQP1, SMAD9, DAG1, SORT1, CNR1, GPM6A, MCFD2, CDC25B, CD34, AGXT, HDAC8, TRIM25, ITGA2, PMF1-BGLAP, WASHC1, NKAP, H3-3B, KLRK1, SLC35A2, B4GALT1, MYO1E, TBXA2R, PTPN5, CPSF1, FRS2, MEF2C, GGCT, SMURF1, WDR5, NFATC2, KLB, PLK1, OR4F5, SLA2, LTA, ALDH3A1, RICTOR, ABCA7, PIGF, SLC4A4, SOX10, RUVBL2, TRPM6, ADAMTS1, SEZ6L, MTG1, SMARCD1, OR4S2, PON1, PLCD3, HOXB3, SLC5A1, TRIM34, ZNF681, DNAJA3, EZR, PPARG, MAP2K6, AFF2, TCF3, ALDH1L2, PSMA2, TRAF6, SERPINB3, WBP2, FZD5, RIGI, CCT8L2, RIPK1, MSH3, KCNS1, ERCC1, PSMA3, LLGL1, CHD5, PCBP2, SIRT1, RAB32, PTP4A3, CD74, ATP1A2, FMN2, FAS, NLGN3, EIF2AK4, CAMK2A, OR2B3, SMC2, SHKBP1, SPRN, DACT1, KIF27, AGAP4, UBC, GABRA4, GPS1, PSMD14, HMGCR, GNAQ, HLX, OCA2, FBXW7, TLR9, EGR2, CCND3, MYBL2, PLXNC1, FOXF1, KAT5, IPMK, EXT1, DAB2IP, KCNK16, MYO9B, SLC5A11, APOBEC3G, SNRPB2, SIRPG, USP21, PAICS, DBH, ABL1, ADNP, ITGA6, CNTN2, PLA2G4A, FOXK2, MCRS1, ADAM10, CHEK2, ADAMTS8, SLC25A32, MEGF8, C1QTNF3, GPR139, GPI, WNT11, FGF19, TRIM37, FNTA, ANXA1, DNAAF1, P2RX7, FGFR1, PLAU, ECM1, TRAK1, VMA21, PLXND1, ADCYAP1R1, HTRA1, PSMG2, SYT12, CNEP1R1, SHC1, PPP2R5C, DDIT3, MAP3K15, SPATA31C2, KCNK2, SDSL, FLOT2, SPX, CDKN2A, RAB26, SETD7, GJA1, BMPR1A, CHMP6, VPS25, NEDD4L, PRKAR2B, PLXNA3, SAMD4A, CCL17, AXL, PSMA6, DRD1, G3BP2, GPLD1, CIB1, GTF2H3, NR0B2, SCN3B, ALDH2, SLC31A1, NR2C2, UBA1, YWHAQ, CSN2, KIF20B, JARID2, GSR, GLRA1, CHKA, NLRP3, DDR2, SCRG1, PTK2, ADRA1A, GHSR, NLE1, NOL11, COL11A2, TOMM40, PNLIPRP2, RPN2, SLC35B3, PEX11B, DHX34, PIP4P1, PLEKHA8, FLRT1, FASTK, RAB38, DUSP6, DDX20, SLC25A26, KCNA1, DLC1, MAP1LC3B2, CD248, ATP5MK, MAP3K13, GPX1, OR8D4, IFT57, GATB, PFN1, PIM1, ASTN1, SMC3, CYBA, PLA2G3, SDCBP, HMBOX1, SNRPD3, BTG2, SMC5, AASDH, RAN, PSMA1, MYF5, OR6B3, PTPRS, MAPK9, FAM107A, RPS2, MAP2K7, UBE2N, FOXRED2, MYC, MLC1, USO1, TP63, NCKAP1L, MYOCD, TEC, AKAP9, MST1R, IRX5, IL4R, PCCB, GRIN1, DDAH1, STAP2, DLG4, STXBP4, GMPR2, PSME4, GDAP1L1, IFITM3, BLOC1S1, ACVR2B, ARF4, CTBP2, QKI, THAP1, CYRIB, TMEM53, ZNF496, ISG15, EIF2AK3, KASH5, FIGNL1, RAB11FIP3, PRKCQ, KRT38, CCL23, SOCS5, PHF8, PTN, FBXO7, DVL3, SEC22B, CNP, ADRB1, TNF, ITGB3, BYSL, FERMT2, E2F1, CORO7, ATP5F1E, ITGA2B, CAPS, VCP, MKS1, PEX14, F2RL1, PTPN22, HSPD1, RMND1, CHRM4, MOSPD1, OR11H12, NRG2, HPRT1, GADD45G, SLC12A9, MAGOHB, NEK6, RNF41, GZF1, GNG13, UTP3, LRP12, MAP6D1, NLRP10, EPHB2, CNOT9, ACIN1, GPR151, RTCB, DPYSL2, MRGPRX4, AQP5, MT1G, PVR, GAS6, OR1J2, GALNT13, PGPEP1, HGF, EGFR, PER1, SLC39A12, SRF, KCNA4, LGMN, TSC2, PI4K2A, PLAGL1, SP3, NDRG1, EPHA5, PIRT, PDGFRB, TBC1D4, PPP3CA, SLC19A1, ANAPC7, PPOX, BIRC2, CNGA3, SPIRE2, NR2E3, MACF1, PLCG2, SIN3A, RARG, RAP2C, VEGFA, ZNF385A, UGCG, ABHD2, USP16, APC2, MUC20, ZAP70, CTSH, BNIP3L, DERL2, SYNGR2, CHMP2B, SHANK3, NPRL3, CETP, GLI3, ENO1, DSG2, MMACHC, SGK1, GNRH1, CX3CL1, TRPV4, SF3A3, TRPC6, H4C1, PSMB2, HNF4A, GAB2, USP22, KLF14, RAB3A, H2AC15, NUP62, ATP6V1G3, CLVS2, CIMAP2, JUP, WWP2, UPK1A, RPS6KB1, SRGAP2C, CCKBR, IREB2, COL4A2, RIPPLY2, DCSTAMP, MEIS1, KIF13B, CACNG8, CD81, CXADR, IL26, ARPC1B, AQP9, CCNY, TRIM32, SPATA22, STK11, NCMAP, PKD1, UVRAG, BEND6, MIF, ELF3, AIMP1, CXCL9, MRRF, CDC42SE1, GNAT1, APP, CCT2, IGSF5
Column: pone.0200003.s006.txt--Unnamed_298

Genes (534): ABCB10, IDO1, NRG1, MST1R, ZFHX3, PPBP, RBBP4, CCNC, CA12, TCF7L2, TSC1, PIK3CA, MEGF8, OR56A1, PIM1, DMRT1, RUVBL1, BMP2, GAN, FEZF2, CNN1, ETNK1, STK11, BCO2, CHODL, HOOK2, POPDC1, NKAP, ZNF528, CPZ, BMS1, ATP2A3, OR2C3, FOXE1, GSK3B, BRD1, SHANK1, NMRK1, HTR3A, LPAR3, SOX17, CDKN1C, WNT3A, RAB18, PARD3, CACTIN, CRYZ, DDX17, NBPF3, GLRA2, TRIM62, MEPE, SLC25A19, CAPRIN2, ADGRB3, C4B, CNTN2, LONP1, EHMT2, SOX8, ENOSF1, DCTN1, CSK, SCIN, CPE, CALM2, CLVS1, PLAG1, DIXDC1, ZNF16, CHRNA9, GATA6, H2AC19, ZFPM1, SLC3A2, MAFB, CREB3L3, TMBIM1, PLA2G4A, POGLUT1, SHANK2, DAPK3, CSTA, CSF1R, IFNA1, FGFR1, NUP133, ARHGEF2, MAPK1, CRHR1, SUN1, NDUFB9, PRKG2, PRF1, GALNT1, MITD1, PLA2G10, BCHE, PSMA1, TP53BP2, NUCLEOLIN, DDAH2, TAS2R39, FABP1, PFN1, OR12D3, HOXA9, NUP62, GRIN1, CSPG4, IBA57, RAD52, CDC20, WASL, GAA, SCO2, EP300, RARA, ESR2, ASPH, SFRP2, SIX4, WNT4, ADNP, AURKA, ADRA2C, SEC61G, BIRC6, USF2, ITGA6, PPP1R2B, STIMATE, MKI67, PRKAR1A, ACVR2B, NAV2, RABAC1, ERBB4, NEK5, ATAD3A, PGLYRP2, BOP1, NUP85, CEP20, RPS3, IL18, EPHA4, EVL, RRAGD, SIN3A, SERPINE1, HM13, PTCH1, GSTO1, RBPJ, PBX1, KLRK1, MERTK, ABLIM3, RPL10, ADAMTS4, NLGN2, KIF14, MRTO4, VPS18, SNAP23, GLIS3, GORASP1, RAPGEF1, OR56A4, F2RL3, PRDX3, SLC26A11, PHPT1, CDKL2, SNRPD1, NDEL1, TNP1, SFRP5, CSF3, GGTLC3, ZNF300, CDK6, TMEM65, IL1B, SLPI, GREM1, CHRNA4, SERPINE2, GGT1, EGLN1, RPS18, MCM5, PTTG1, PRKACG, SFRP4, SCMH1, GNAS, ATP2A2, SELP, ABL1, GTPBP6, CBLN2, NT5M, CCL13, ACACA, STK26, UPF2, PSMA2, PCM1, CLEC3B, HMGB2, TAF8, PLXNB2, CDC25A, PCNA, CCKAR, SLC25A39, SP3, PLA2G2A, CCL19, PACSIN1, ATP6V0A2, MAGT1, REC114, IRF3, IL18R1, TP53TG5, CLSTN2, POGLUT3, NOVA2, HNRNPC, SNRPB, LRRC4B, UST, DOCK4, GPRC5C, RABGEF1, LSM6, TFG, PRKCE, SDC1, NPAS4, SCNN1B, ACACB, VAMP7, MYO5B, APOA4, IDE, ANGPT4, NDUFA7, TRIM15, HCN3, DNAJC3, HIF1A, MYC, RPS6KA3, BRCA1, ABCA7, ARHGEF11, OR2A4, LY96, FGF7, PTPN22, DNAJC10, HERC2, NEUROG1, SFR1, SNRNP70, WNT7A, CAMK2D, FGFR4, UMPS, PDGFRL, CYP26B1, TESMIN, ITGA2, SEC61B, PDPK1, DNAAF4, PNRC1, SLC4A11, TGFB1, BBS7, AMHR2, SOX4, USP17L2, HINFP, TM4SF4, TEAD2, TENT2, GLS2, HDAC4, BANK1, INPPL1, VNN1, ALDOB, INPP5F, EIF4A2, FIGNL2, ATG16L1, MECOM, MAPKAP1, MAPK11, ARG1, NCKAP1L, SMAD1, ZNF280B, MIPEP, C5AR1, IRS2, USP13, FLNB, MYRIP, SDC2, NHS, RFTN1, AURKAIP1, UQCRQ, PPP3CA, BMP7, EXOC1, GNGT1, TNFRSF17, KIF2B, CRK, MEFV, PIGR, TOPBP1, SH3PXD2B, KNTC1, CDKAL1, LRRK2, TFAM, SPTBN1, KCNU1, P2RX5, NME1, PDX1, KLHL31, GFI1, ANGPT1, H3C1, POLR2D, MAPT, F2RL1, CDC50B, GABRA1, STARD4, CARM1, KCNB1, TBX21, FSTL3, RUFY1, IGF1, GNAI2, GLYCTK, ECM1, TUBG2, PDLIM5, C5AR2, ATP5F1E, FARSA, SLC39A13, AGPAT4, CD36, ADAM15, SLC6A20, DNM2, SIX5, MMP14, BCL6, RIOK1, SLIT1, ANAPC15, DDX5, SLC16A1, DPYSL3, GLI2, IDH3G, HERC3, CLN3, PRCP, CNTN1, CDHR5, PDGFC, PMPCB, CNTNAP1, DTX3L, YWHAZ, RABL6, PTPMT1, GCH1, CHRNA1, TBL1XR1, IL17F, TUBGCP6, CYB5D2, AP1AR, HTT, CDH13, TGM2, HEPACAM2, P2RX1, BCL2L11, PSEN1, BIRC3, SNAPIN, PPP1R12A, SCAP, TLR4, CDK2, CCR2, BCL11A, DOLPP1, PLIN2, CCL3, LPO, KCNMB4, ELOVL5, TNFSF10, BCL2L1, LMAN1, FOSL1, DEFB103A, PAFAH1B1, OR4C6, OR8B3, SHH, MTNR1A, SP100, CD209, PIK3CB, ODAD3, TMC1, SLC9A7, CDC45, STEAP3, ARV1, IFNA2, ARPC2, KCNA5, PCDH8, RARG, AFDN, NUDT16, GOSR1, DCDC2, ACADM, CYB5A, GRM3, CCNE1, TRIM21, DAGLA, SRI, RPS20, NR3C2, RIOK2, FCRL5, TRIM27, NPM2, ATR, NFIB, TICAM1, CORO1C, SIVA1, HIPK1, THOC7, MYBPH, PANX3, ZNF274, TACR2, TIMM44, GABRG2, UQCRB, RAP2A, KCNJ1, CNOT8, HMGCS1, FOXP3, WDR48, PTGIR, SIX1, RNF181, KIF5C, GAS2L1, CELSR3, PKLR, KCTD13, HEYL, PSMA7, MAPK3, FGFR3, MRPS27, PLG, SMARCA1, RHOT1, LCN1, FBXL7, NAPRT, ALDH9A1, TBL1X, IPO7, GTF2A2, GGT5, PDE4DIP, UBASH3A, FBXL15, DENND4C, EPHB3, HMGN5, HOXA11, ARF1, AQP1, PKDCC, SIX2, CLIP1, OPRM1, SDC4, RNF6, GATA3, PTK6, ELP3, IL33, SPTBN4, ANAPC1, APBA3, UBE2E1, GATA2, DDX3X, LMNA, RHOA, TBC1D4, SLC5A2
Column: pone.0200003.s006.txt--Unnamed_299

Genes (538): OR4Q3, ADCYAP1R1, CSNK2B, RBPJ, RPN1, FN1, ATP5MC3, MED1, APOE, TTLL3, HELLS, SLC36A3, OAS2, USP9X, CPT1B, PLA1A, GPAM, NLRP1, PROP1, HHIP, RAB8A, CDC25C, RAPGEF3, PCSK5, CDC6, CHRM5, MKS1, RAB33B, TRPV6, SMC5, PRKAB2, PTGFR, FZD6, NOS3, MICALL1, SCN5A, NR2F6, H2BC13, GIPR, NTN1, ID4, PCNT, HHLA2, TEK, GABRG2, CASQ2, CALB1, FOXJ1, PSTPIP2, F2, PLA2G6, ALDH18A1, LAMB2, EYA3, BBS4, KYNU, SV2A, SLC30A4, GYG2, ACSM3, NFIC, ADCY3, HACD1, ENC1, PNPLA6, OVOL1, FLT3LG, ADGRB1, INO80, IL4, KCNMB2, NLRP2B, MFGE8, PSMB6, FOS, AP1S2, COX20, ARF1, CBY1, EIF2B2, MSRA, ARSB, GNB1, ZPR1, ZBTB1, CD209, STAT3, IP6K3, RRAGD, GEMIN2, GHRHR, CTNNB1, INS, ITGB1BP1, HOOK1, PTPRZ1, AKT1, SCNN1A, PROX2, AGT, SKIL, SREBF2, ROCK1, OR4K1, RNF11, CAMK4, ANP32B, SLC10A5, MAP3K1, SUMO1, PPM1K, PTN, CARD8, IVL, RAB7B, UBA52, MAD1L1, HFE, RSPO1, SOCS1, CLTA, LGR5, PANK2, CAV3, OR8G3, MLXIPL, SENP6, OTUD6B, PRG2, ECM2, CD8A, DAB2IP, CCL20, MIA3, WNT4, LMLN, KIF24, GNAT1, ARHGEF16, WNT3A, PSMB1, C2CD4D, ADAM9, PEX1, DHFR, ZFPM2, PCDH12, CD55, RPS3A, HSD17B12, LARS1, NTPCR, TBR1, TECR, ALOX12, GFRA1, CORO1B, RASD1, FBXO9, ACSBG1, TUSC2, TUBA4A, UGT1A1, ACOT7, HNF1B, LRP2, RPL18, CCNH, GTSF1, N4BP2L2, TESC, IPO5, MYO5A, GNAI2, POM121C, CYSLTR2, AXIN1, ABCG2, SNX6, DLL1, STAT5A, CLVS2, BMERB1, AGBL4, NTN4, TBX1, TBC1D5, SEMA7A, ANGPTL3, TSEN34, MAP1A, CHST12, MAEA, SKI, MYBPC1, ZFP36, ABCA7, SMAD1, CDK5, DSCAM, CCR7, SRP19, TRAM1, MAP2K2, MTX1, RPL27, KCNE2, PLAGL2, GATB, CPEB3, TAAR5, GRIN1, CEP162, SYCE1L, CHEK2, SLC5A6, SMAD3, VPS9D1, ANKRA2, MIF, LEP, MAML2, B2M, GRIN3A, GGT1, ABCC12, KDM5B, CDC42, DTNBP1, UNG, ROR2, UNKL, PAX6, HSPA5, LRRTM4, PAWR, PTGES, NAIP, SPC24, LYN, TP53I3, OR14A16, NEDD9, MIS18BP1, PSMD11, HTR6, GET4, CDC42BPA, KRT8, PIEZO2, RNF130, H2BC21, SPSB3, USP34, DNER, CEACAM1, POLA1, UQCRFS1, SLC6A17, TBX15, PEA15, FLRT1, GATA2, INPP5K, MAPK12, IDO1, IGF1, UNC5CL, ARNT2, CHMP4C, OBSL1, NDUFA1, FZD10, SLC25A13, LAMTOR3, GNAT3, CRIM1, GRM4, MET, ERO1A, COPS4, GADD45B, PDPK1, PLAAT1, GALNT11, CAMK2G, EREG, SLC5A3, EPS8, SLC9B1, ARNT, P3H1, LPAR2, P2RX6, TENM2, P2RX4, HDGFL2, PKD1L3, NR2C2, PPP5C, ATP5MC2, IL3, LASP1, GMNC, RPA2, TIMD4, DYNC2I2, PXK, CEP192, UCP3, RABGAP1, CLIC3, DNM1L, TMEM91, PILRB, ACHE, CORO2B, TOP2A, AP1G1, SLC25A43, RAD51, RNPEP, BCLAF1, CSDE1, RAP1A, BRD1, KCNC3, RND1, LAS1L, MAP3K11, LZTS2, ARHGDIA, TIMM9, ABCD3, SRSF1, GAS6, VEGFC, GABARAPL2, GPR4, MVB12A, ACSL3, PPP4R2, NDUFS6, MACF1, LRRC4C, WNT7A, FGF18, AP2M1, BCL2L1, MAPK14, EXOC3, SPHK1, SEMA5A, H3-4, QKI, PPARGC1B, PAQR7, SLC12A3, TFG, ANKRD54, IL6ST, ESR2, RIMS2, ACP3, NPRL2, DAPK1, ASS1, TLR4, GPATCH2, VANGL2, RTN4, OR7C2, CYBA, VDR, TPCN2, CADPS, CCL22, CD8B, PLSCR1, OPN1LW, RIT1, PEX14, FGF9, EPHB2, CCAR1, HIP1, RHOG, PPARA, SLC25A38, GPR15LG, CHMP4B, MUC1, GNB5, OR4A47, SRGN, RPL35A, CHERP, BMPR1B, SYNGR1, WNT5B, OR5B3, UBE2J2, FOXF1, LAMA5, SLC38A1, WIPI1, ID3, SMARCA5, TRRAP, RAB21, NRG4, NUCB1, HCN2, CEP250, ACSM2A, TMF1, CEBPA, DGKB, IL10RB, RPS6KA5, GLI1, TLR7, AKAP4, TERT, SLC25A15, STAB1, PADI2, C6, AICDA, CATSPER3, TOMM34, UBQLN2, CACNA1C, NSUN3, PSMC5, SPTAN1, WDFY1, STK16, ABHD3, CSPG4, TSPO, EPHA4, LRRN1, ITGB1, UBLCP1, KRTAP17-1, PKHD1, RIPK1, PDE6G, VWC2, DHRS1, HADHA, HAND1, FEZF2, NKD1, NR1I2, ATP6AP2, RNASE3, MMP8, ARAP1, CAV1, HP1BP3, ETV6, MEF2C, KCNJ1, REST, ADAMTSL2, NCOA2, ZNF268, DLK1, ICAM1, CD58, MALT1, PAN3, RPRD1A, ABHD5, GRIN2D, G6PD, EIF2B3, TF, GREM1, OR8U8, FYN, TBX5, SCYL3, PURA, TGFB2, AIFM1, LMNB1, MAD2L2, ETNK2, TXNDC2, GATC, TCF4, TKFC, H2AC25, IL17RB, CASP3, CYLD, AHR, SRPX, AK7, ACTR5, PNPLA3, FOXC2, CAMK2D, NOP16, NPR1, MYMK, BTC, SPTBN1, P2RX7, CRB2, TCF20, TNFRSF12A, RBFOX2, DDX3X, PIK3CD, MYO1D, SEMA4C, RBBP4, SMPD3, ST8SIA1, CALM2, MYRIP, MTOR, CXCL8, CRIPTO, HOXA1, YWHAH, TSC1, ASCC3, PACRG, KCNH2, PLXNA3, SYT16, KCNJ12, AKT2
Column: pone.0200003.s006.txt--Unnamed_300

Genes (529): KCNJ10, CCT2, IL4, SLC17A9, MCM2, PDE9A, UNC80, ASPA, ATF5, PFKFB2, BHLHA15, LPAR2, DNAI1, IFT52, CACNA1E, MAPT, SNAI1, RPS4X, PHACTR4, RNF8, LTK, KCNJ18, SHMT1, SLC52A1, FGFR2, CCNE1, OR5AS1, TLR2, RAMP2, CYP26B1, BSG, RHOU, MECP2, STX1A, LRSAM1, INHBA, FCER1G, MRPL15, CDKN1B, NDRG1, PPARGC1A, CUZD1, CNIH2, GALR3, VLDLR, CYS1, CARMIL1, NEDD4L, JADE3, FBLL1, SKIL, ST3GAL2, ATP13A3, TSC1, NOX4, CTSB, UBE2J2, XCR1, NEK7, SPMIP4, GCNT1, FAM89B, SCNN1B, NR4A3, TST, MAD2L2, C5, DYNLRB1, GAPDHS, ARHGEF10, SGPL1, JAM2, PKD1L1, CCL21, TIMM23, CHRNB4, PLAUR, BPI, CTLA4, RAB11FIP5, HEBP2, ADCYAP1, THRA, CHST3, PLCL2, ALG14, TRPV1, CDK16, TP63, RGS1, TUBD1, KIRREL3, UBXN1, NXF2B, GNAT2, DOCK8, NKX2-1, ATP5F1C, AIP, DNASE1L3, LIG3, FUT5, KCTD6, RASA1, RAD54L, GZMH, SCIN, PPCDC, CNOT9, KRT24, SLC47A2, KLHL20, FTO, LPAR1, ECT2, SYT4, KLRB1, FOXC1, NLGN2, MAP2K7, SEMA4D, HOXB7, DOLPP1, TGFB1, GSN, ADD1, NKAP, EGFLAM, FABP4, SLC9A3, MT1X, H4C2, TPCN2, BCL2L10, EIF1B, SLC4A8, DCSTAMP, PPP2R1A, SGK2, EDC4, REL, KDM5A, H3C7, VPS4A, TOMM40, ADD2, MFNG, HNF1A, NOTCH1, PDGFRA, AZI2, GPC2, BEND6, GPAT4, XRCC6, DIO1, INPP5K, AP1G2, PAXIP1, RPH3AL, MAML2, PRKCB, UPK1A, HHAT, HSP90AB1, PANK2, RDX, FOXO6, SGPP2, EPHA4, GATA2, RABGGTA, LEP, MRPS7, BNIP3L, FUT9, ACAN, NBPF3, HLA-DRB1, MTF1, EDN3, STC2, ARID4A, SERPINB2, CD2, APEX2, IFIT2, FGF8, RCC1, CNOT10, SLC39A10, RUVBL1, TRIM22, IFT57, GSX1, DAB2IP, PIK3CA, PSMC4, HCK, ART1, MYO15A, TAF7L, GNA12, SWI5, UBE2I, PLA2G1B, DNAJC2, E2F1, DCAF1, EYA1, NUFIP1, RAMP1, FGF2, RTCA, SLC9A8, DOCK10, SPAG4, FFAR1, DUSP5, ATP1A1, IL2RG, MASTL, IMPDH2, THAP1, WDR3, JMY, DNAJC1, NRTN, AP2A2, KMT5A, DDIT4, RIC3, HSPA1B, ADORA2B, VPS35, CHAC1, MPO, FANCM, GINS3, PIR, SEC22B, TBX18, CDKN2B, IDI1, SUCLA2, STX3, UCP2, SLC6A7, CLASP1, PDGFD, H4C8, TCF21, EREG, DLL3, MAPK8, FZD10, IFNA21, TP53, DNAJC28, POLR2I, HNRNPK, KCNK1, APTX, CRTC1, NACC2, PTEN, FOLR2, DAB2, ATP1B1, SLC40A1, PSMC3, ARMC10, BATF, MED27, ZNF207, NDRG4, KCNA5, TIPARP, CBLN1, CBLB, BDKRB2, TOMM7, PIAS4, TUBG1, P2RY10, VAV1, SAP30L, UGCG, C5AR1, GOLIM4, RPL28, VKORC1, GUF1, CXCR1, LAMTOR3, ABCB4, TFAP2C, UPRT, VAMP8, ZNF333, STAT3, NOS1, HMGB1, C1QTNF1, TAF9B, TRPC3, CCL5, SHH, CMA1, RECQL5, PIBF1, RNF217, PDE2A, UBE4B, LEF1, PTPMT1, GSK3B, PER1, RAP2B, CCR2, EMP2, PSMB2, TAB1, HPN, IHH, DKK1, RACK1, SLC30A8, KDM6B, CCL26, SLC9A6, SNX12, MAP1S, SNX15, RAB32, TPM1, CD80, PDIA3, CDH17, PLD6, B2M, ADNP, MAP3K5, GLUL, DUSP22, VPS9D1, ABCG2, IL33, PTGS2, STEAP2, TUBGCP5, ELOVL3, VASN, ICAM1, ARF1, NUP107, GJC3, MAEA, DNAH5, GRIP1, PTPRZ1, LARS2, PNCK, OR5AC2, ADAR, SCLT1, BCOR, STK38L, CRTAM, TUSC2, PYDC1, ADAMTS1, FZD9, MOG, SLC27A2, CCNQ, CATSPERD, KIF3A, WNT1, SUN5, BCL2L13, PGAP2, RPL10A, NMNAT2, SPTBN5, ACTN4, NCK2, UBA52, CHRNA9, MTHFD1L, IARS1, MLLT1, MED29, CST1, AKR1C3, STARD3, ATP6V1G3, KCNS3, LAT, EPHB2, RASGRP1, JTB, EGLN1, PBX2, CIMAP2, SH2D3A, WASHC5, ITGB1BP1, LIMA1, PRRC2A, CADM1, H1-7, RNF115, KLK14, SMOC1, PKMYT1, MEF2C, PAX6, TRNT1, NDUFS3, GPLD1, CKAP2, MRPS12, CHN1, SMAD3, ARFIP2, PRLR, TNFSF13B, USP8, FBXO8, ADIPOQ, WNT5A, KIF26A, FGF14, RABGEF1, PLEKHA4, PLEK, IL23R, OTUD4, HPCA, BRIP1, RPL36AL, EXOC3L2, HOPX, MGRN1, ART5, TRA2A, SLC26A5, SNAP91, OPRL1, CCL22, INS, OR2T12, TBC1D19, INTU, VEZT, HEXIM2, PLA2G4B, XCL1, IL10, HK1, OR13C9, PKD1L3, CDK5R1, TIAM2, TSSK1B, NR1H4, NPY, NUP37, CTSH, PDE5A, CDH4, BMF, GPM6B, RAB3GAP2, NOL3, AGTR2, BLOC1S3, PDGFRB, BTRC, MSH5, BHMT, MT2A, GABRG1, DMBT1, ATP13A1, SUFU, RAB8B, ESR2, LCK, IRS2, DERL3, KCNAB1, LITAF, PTPA, ATP6V0A2, DDX18, MARK2, ZEB2, PICK1, RHOV, SLC17A7, GNAI2, PHF21B, AXIN1, FMOD, ACTL6A, STAP1, PPP3CB, MORF4L2, LILRB1, KIDINS220, VGF, SCNN1G, CHD8, TRIB1, RIGI, RAB27B, JUN, EEF2K, IFNAR1, PTK7, FGG, MC1R, SLAMF1, UBB, MERTK, KCNMB2, ITGAX
Column: pone.0200003.s006.txt--Unnamed_301

Genes (536): MYC, EIF3I, CA2, FGF4, PTN, RAD18, HYAL2, COMP, MRPS7, DYNLT1, PPEF2, PPP2R5B, NTS, GRIN1, GPC3, OGT, TMOD2, CETN2, GUCY1A1, ACTN2, SUFU, TXNL4A, SNAI1, SYDE2, NKX2-2, BRSK2, NEK2, CCNE1, C1QTNF3, PKN3, F2, OR4F15, G2E3, CHRD, KRTAP6-2, SLC6A9, MAP3K3, ZNF559, B9D2, UBE2Q1, ENTPD5, ITSN1, CSRP3, VWF, LANCL2, PLK5, PTPRA, LSP1, SLC1A2, PSMC3, AOPEP, N4BP1, PLG, ERBB2, KIF23, F5, DPP6, SULF2, TGFBR1, CENPI, B2M, IFNAR2, AHNAK2, ABCC1, PRAMEF15, RTP4, CYP27B1, KCNA1, SRXN1, PARS2, ZC3HAV1, VARS2, SMC5, PLCG1, PPP3CA, RPL7A, UQCC2, CACNA2D3, RIMS2, HAO2, GPSM3, PKD2, SLC27A5, SLITRK5, TFAP4, POU1F1, GPR37L1, TAF4, ANGPT2, STX1B, GSTM3, FZD7, OR4F17, RPS4Y1, TMEM150C, S100A8, BCL2L11, B3GNT2, RNF144B, TNRC18, WDR77, TNNT1, PRDM5, RPS20, WDFY1, MRPS18C, LILRB3, AIF1, ACVR2A, APP, PDCD10, SMURF1, A1CF, DSTYK, CSNK1E, PDGFRB, SPTBN4, RABEPK, FLRT2, CCL22, CD80, CDKN2C, VRK1, TGFBI, DNASE2, VPS29, NR1H4, CUX2, HDAC1, FOXB1, CNTNAP1, NEDD4, PSMD4, SYCP2, ERCC6, PRKAR2B, AARS1, SEC13, OR2H1, RHO, CLCN3, OPTN, CARD18, SYNGR1, CLDN3, IMMP1L, STYK1, TLR8, SIX5, NT5C3B, MRPS18B, MRPL36, EIF3J, HNF1B, REEP1, RAB11FIP3, TRAPPC2L, CD44, TPR, LAT, PDGFC, CDV3, CACNA1C, STRA6, ALG10B, SPAG9, COX11, VPS54, COX8A, ARSG, ELL, CD1D, WBP11, PAN2, IFT74, GZMB, NME9, DYNC1LI1, ANXA1, FKBP4, ATG4A, IL1B, NEU4, CCL5, TREM2, TACSTD2, CFL2, KCNA10, CEP83, KIT, RASSF2, GNAZ, MDGA1, SPAST, KCNN2, MYH6, NEURL3, PRAG1, TLR3, GCSH, CHRND, DYRK3, SMPD4, HMOX2, NF2, ATF3, MACF1, XCL2, CCNT1, RC3H2, PRKAR2A, RPL7L1, NOD2, NLGN4X, TGFB3, CD14, SH2D4A, SLC26A4, LAX1, UBN1, GHRL, CYP4V2, OR2G6, HIF1A, CEACAM1, APOBEC1, THOC5, USF2, PSMB9, SLC44A1, LIPA, CCT2, PRKCI, TJP1, H4C15, DMRTA2, CD79B, SLC5A5, GART, IL10, LAMP2, KIF3B, SLC18A2, PKD1, ARHGEF18, DNAJA3, ZNF580, MIF, YKT6, PLN, CCNB1, ADAMTS18, LOXL2, COXFA4, TAF1D, RPS6, TEX14, GAD2, PTPN11, PUM1, CEP126, STX2, NAALAD2, GLP1R, MAPK9, PIN1, SCAMP2, RAB11FIP4, DCN, UCKL1, PSMB3, WBP2, NUDT1, ID1, PLXNB3, NR4A3, CHP2, PTAFR, STAT5B, POU6F1, PRNP, FZD8, CCR5, DKK2, LRRC72, IKZF4, SETX, LDLRAP1, GNG5, TINF2, MIB1, CSNK1D, IFT27, SP3, COX15, TMEM109, CHRNA9, CEP41, TNFRSF11A, FGD6, IL21, SLC39A3, CLEC4E, PTK2, ABCB11, GABARAPL2, NTRK2, BTN3A1, APOB, METRNL, ACAP2, FLNA, ZNF207, UHMK1, ULK3, PAH, NPTN, SDC1, KAT2B, PCDH19, RBM4B, PAX7, MAGI1, NPEPPS, KCNN3, CDK2, KCNK2, ANGPT1, GTPBP4, NHERF1, KCNB1, PPP5C, OR5A1, SPOUT1, GPC1, LYL1, EZH2, RPS14, GLUD1, BRINP3, OR2B6, KCNV2, MCU, ICAM1, FBH1, APOE, PRKACA, OR11H1, CIITA, CD38, ATN1, PSMB1, KLHL3, CCND1, FGF7, IL7, UTF1, CDCA2, SLC5A9, KDM1A, ANKRD17, GLIPR1L1, PTPRZ1, XPO5, RAD51, LGMN, DRD4, BAX, FBXO7, RBBP8, ITGAM, TLR6, CDC42BPA, KCNMA1, DOC2B, PRKCZ, PIP5K1C, LPAR3, GPS2, COL8A1, TLR2, PTPRD, SEMA7A, PRSS27, MTMR2, ACTC1, SMC3, SKIL, BSX, NPC1, ATXN7, NDEL1, USF1, IFITM1, RPS4X, IL27, PLCE1, CSTF2, CCL21, CNGB3, CHST7, BCL11A, GABRG1, LRTOMT, GREM1, FLCN, PIM2, HRH1, RCBTB2, MYO5A, ADH1B, GATA4, ACAN, CST9, RHPN2, ATP8B2, AMOT, LILRB2, POLG2, ABCA1, RTN1, GFPT2, SNAP23, RAB3C, BCL6, FAS, IL6, NECTIN1, PTPRN, STAP1, SLC6A3, FOXO1, KCNS2, TAAR2, RGS20, SLC2A8, STAT3, H4C3, SSH3, NDUFA13, DNAJA4, CILP, NRDC, CALHM1, CCR1, TRAF6, UBA52, STAC, TERT, ERG28, TNFSF11, SPRN, ASPN, ARHGAP6, ID3, DNAAF19, PTEN, CITED2, WNT4, IFT54, ATP7A, BFSP2, ANO6, HBEGF, ROCK2, KATNB1, TPRKB, SETMAR, INO80, ALDOA, CCK, SELP, TBC1D2, MICAL2, STAB1, F2RL1, COL1A1, PSMD5, SRCAP, CAMKK2, PINK1, SKP1, FBXW7, LDLR, ZSCAN2, SLC28A1, GJB2, CHAF1A, FGFR1, DPH3, DVL1, TRAIP, BMP7, RPL37A, HTR3E, MBD5, CTCF, CYP4A11, HUWE1, SYT12, RACK1, STX4, GNA15, PI4KB, FKTN, SLC51B, CTSV, HORMAD1, ITPKA, MRPL52, ENPEP, TGFB1, SKI, DLX2, NDUFA10, NXPH1, PRPF39, CDH13, CAT, CTNS, RBL2, HSFX2, DEFB115, SCARB2, LAMA5, SLX4, CROCC, PHACTR2, PSMD14, RNF125, DUSP1, USE1, HSPB1, RXFP1, BCL2L1, SVIL
Column: pone.0200003.s006.txt--Unnamed_302

Genes (541): PLA2G2A, TUBGCP4, RAB22A, DENND1B, SYT7, GAS6, MRPS18B, TRAF6, ATR, SLPI, CHMP6, UTP15, TNIP1, LIAS, WAS, MALT1, HHIPL1, MMP14, UHMK1, PAFAH1B1, RAN, TAOK1, CDKL2, REST, NRXN1, SH3GLB1, B3GNT6, SYNCRIP, GPR26, SEMA4D, MRPL20, MLYCD, CD74, CAPN2, KIT, ST8SIA3, TWF1, OR4C5, CYP26B1, MAD2L1, CYB5D2, NDST2, NAMPT, PRSS56, PCYOX1L, VAMP3, CDK5R1, IER5, CEP250, PTGFR, CKB, GAP43, CD177, KRTAP13-1, SMC3, PPP1R1B, PRKCD, ELFN1, RAB23, BRAF, PSMD12, UPK1B, H2AC1, MAVS, PABPC1L, GBP2, SCT, CYP1A1, IFNA17, PEMT, ADAMTSL2, SLC30A5, PCNT, RHCG, LRTM2, HOXA7, SFR1, SERPINA11, SCN10A, GNRH1, MALSU1, NEUROD2, ACOT7, TOR2A, DUSP10, NDE1, SREBF1, CRHR2, TGFB3, DROSHA, GABRR2, PEX3, KIDINS220, MTOR, PLAC1, MYBPC1, SMAD7, ERBIN, PSMB10, FGF16, SH2D1B, AQP7, IFNGR1, MED7, PDCD6IP, FKBP15, PRLR, DPM1, SOCS2, TH, H2AP, GOPC, FN3K, PLCL1, MAD1L1, OR6S1, RAB24, DMAC2L, GYS2, PTPN18, RNF152, ADGRG1, SART1, LIMD1, TNR, GLI2, TRIM28, CAMKMT, GUCY2C, RPS5, MUL1, UTP18, IPO5, BARHL1, SACK1D, GAS2L1, NSG2, GEMIN7, UPF2, TP73, TEAD2, BATF, LMNA, E2F1, PAX1, PDGFB, CASP4, TCF12, DKC1, HTR3B, MOB2, TMEM184A, ECM1, TACR3, SNAP23, DNAJC15, TRIM51, GAD2, CDK9, DDB1, HMGB1, CXCL12, HK2, FGL2, STUB1, RPS11, FGF2, CD46, PLPP5, PPP1R14A, HLA-DQA2, EDNRA, MCCC1, RNF122, HERC2, RAF1, USP36, FLRT3, ARHGAP44, DAPL1, SPTBN4, MFN1, ANKRD1, SLC8A1, OR4K15, BMPR2, FGA, CCL5, CACNB2, TRIM21, BAG5, SPAST, GNB1, ABCA12, NFKBID, CCR2, PSMA5, NME1, LPIN3, HOXC11, B3GAT2, EGLN1, LRRK2, CEBPA, DRD4, CDH2, ALDOB, CSNK2A2, RTN4R, SPECC1L, VILL, TMSB4Y, RSPO3, TBC1D7, SCIN, IL23R, LIN7C, MRGPRX2, OAS1, ITK, EIF2AK3, STIMATE, BIRC2, PEX10, NDUFA1, CRBN, TAB1, ERAP2, NPTX1, SLC44A2, SCNN1D, TCP1, ASIC3, GRN, GATA3, VCL, NUDT1, ZC3H12D, TREX1, APOA1, HMGA2, PSAP, SNAI3, SCARB1, RET, GABRB3, KLHL41, IGSF9B, DCLRE1C, DHRS4, MRPL58, SLC35B2, ALPK3, TERF2IP, MRPL34, AKT1, STIL, APH1B, CCNB2, SCN1A, FBXO10, NPM2, MAD2L2, NANOS3, CCNB1, MAP3K7, HTR2C, MPRIP, RYR2, CD7, RTN4RL1, FGFR1, GNA11, BBS4, MRPL49, PSMC6, SLC26A6, IFNL1, HAND2, CYTH2, SLC13A2, VAMP8, RASGRP1, TBX5, ALDH18A1, TBXT, STYX, LUC7L3, SERPINA10, TBC1D5, PPP1R36, RUNX1T1, PSMB4, RANBP1, EOMES, ADRA2A, ZNF655, H3C2, DDX31, TRIM29, EXOSC8, GGPS1, ANO1, DVL3, RALGAPA1, RTN4RL2, ST6GALNAC5, UBE2W, TBC1D23, VPS4A, PLEKHA1, HAUS1, NLGN3, STT3A, TFAP2A, DCTN5, CTNNB1, EED, P2RX7, SPINK8, GHR, GABARAPL1, CD24, TUBGCP6, MAPT, PSD, COG2, FRS2, TRAF2, GTF2H4, RNASE10, GUCA1B, CHMP2B, APBB1, POLDIP3, ACAD8, CRTAC1, TGFB2, CACNB4, CALM3, OBSL1, IRF7, TBC1D3B, ATP1B4, IL6, SDC2, SLC22A1, PRM3, ITGB5, DNAAF4, DPP6, BDNF, PFKM, POU5F1, TENM2, RUVBL1, CTNNA2, SMURF1, DHRS7B, HRH4, RAB32, TOP1, ATG9A, FYN, DNMT1, GOT1, PFKFB1, SPDYA, DUSP26, MAN1A1, GNAT2, SLC6A1, SPX, USH2A, TBC1D10C, ONECUT2, NF1, TCF3, KCNK15, APC, TOR1A, DEFB103A, ITGA2, PRKRIP1, BMPR1A, RAB3D, ITGA4, GPR55, CCDC66, POU4F3, SMARCA1, ANK2, COL3A1, NLGN1, SMN2, OR6C76, EGR2, NACC1, MRPS16, FREM3, MRPS15, ARHGEF16, POM121C, SLC23A1, GPRASP3, FAM20C, GCC1, LCT, GDF5, CEACAM1, IL12A, CADPS2, NLRP2B, POC1A, AFG3L2, THY1, KIFBP, BBS7, COX7B, STRA6, JADE1, DNAH1, ADAMTS1, COL1A1, INO80, PKLR, ITGB1, ATP5IF1, SPIRE1, COX10, PAM16, STARD9, MBP, CDH4, ARHGAP27, KDF1, MOCS3, FOXJ1, MTHFD1L, STXBP1, MEF2C, XDH, IRF4, PAK1, TUBB8, B4GALT2, UCN, DLL4, PLCB1, UBC, ANKRD27, MZT2B, ATP7B, PACSIN2, SPESP1, APBA2, CXCL10, MUSTN1, CCL25, SH3PXD2B, COL9A1, MKKS, FGF20, CD86, KCNB2, MMP1, TOX2, HTR2B, ANG, ICAM2, RAD21, SLC16A5, ACAN, GCG, DYNLRB2, SLC17A7, ADIPOQ, BMP4, IGF1R, OR4A15, ZP3, PSPC1, HINFP, ARL6, OXTR, PAK3, FANCF, SLC12A8, TTPA, PTPRJ, ZNF660, NFASC, PIGZ, NUP88, MED17, SMG1, FAF1, CTNNA1, SMARCE1, SLC25A18, MRTFA, CEP290, SORT1, PRKAA2, FOXM1, KCNMB2, SF3A2, FLCN, CNGA4, ZNF90, CALCOCO2, PAX6, OR4C16, PHACTR2, LEP, WASF2, MAGOH, DKK3, LY6D, GPLD1, PDCD1, COL5A3, SRRT, MAK, COPG1, TRADD, TRIM14, CX3CL1, FABP12, ACAP2, IRAK1, JPH3, OR5V1, APH1A, LHPP, SETD6, CORO1A, BMP7, MNAT1, DSG4, BECN2
Column: pone.0200003.s006.txt--Unnamed_303

Paper: PMC6049916 (part 83 of 145)
